Paper: PMC10808675
Source: Rummagene, which extracts columns of genes from supplementary tables. Genes are given as human symbols even where the study used another organism, and not in the table's order.

Column: fimmu-14-1283559.nxml-Table_2-Cytokine
Genes (5): VEGFD, IL2, IL4, VEGFA, CCL2
